Paper: PMC12808317
Gene lists read by software from the paper's tables and supplementary files (Rummagene). Names were converted to human gene symbols, whatever the organism studied; row order is not kept.

Column: 41420_2025_2873_MOESM1_ESM.docx-0-Primer_name
Genes (10): ALDOA, BPNT1, CDK1, ENO2, MERTK, PLOD1, SDHC, SLC2A1, USF1, VEGFA
